Paper: PMC6169732
Gene lists read by software from the paper's tables and supplementary files (Rummagene). Names were converted to human gene symbols, whatever the organism studied; row order is not kept.

Column: NIHMS77178-supplement-Table_S2.xlsx-Sheet1-Unnamed_0; NIHMS77178-supplement-Table_S2.xlsx-Sheet1-Unnamed_5
Genes (324): ACACA AIRE AKAP1 ARID4A ARID4B ASH1L ASXL1 ATAD2 ATAD2B ATF7IP ATF7IP2 ATRX BAHCC1 BAHD1 BAZ1A BAZ1B BAZ2A BAZ2B BPTF BRCA1 BRD1 BRD2 BRD3 BRD4 BRD7 BRD8 BRD9 BRDT BRPF1 BRPF3 BRWD1 BRWD3 CARM1 CBX1 CBX2 CBX3 CBX4 CBX5 CBX6 CBX7 CBX8 CDY1 CDY2A CDYL CDYL2 CECR2 CHAF1A CHD1 CHD2 CHD3 CHD4 CHD5 CHD6 CHD7 CHD8 CHD9 CREBBP CSNK2B CXXC1 CYP11A1 DHX9 DIDO1 DNMT1 DNMT3A DNMT3B DOT1L DPF1 DPF2 DPF3 EHMT1 EHMT2 ELP3 EP300 EP400 ERCC6L ETV6 EZH1 EZH2 FBXL19 G2E3 GATAD2A GATAD2B GLYR1 GTF3C4 HAT1 HDAC1 HDAC10 HDAC11 HDAC2 HDAC3 HDAC4 HDAC5 HDAC6 HDAC7 HDAC8 HDAC9 HDGF HDGFL1 HDGFL3 HIF1AN HINFP HLTF HR HSPBAP1 ING1 ING2 ING3 ING4 ING5 INO80 INTS12 JADE1 JADE2 JADE3 JARID2 JMJD1C JMJD4 JMJD6 KAT2A KAT2B KAT5 KAT6A KAT6B KAT7 KAT8 KDM1A KDM2A KDM2B KDM3A KDM3B KDM4A KDM4B KDM4C KDM4D KDM5B KDM5C KDM5D KDM6A KDM6B KDM7A KDM8 KMT2A KMT2C KMT2E KMT5A KMT5B KMT5C L3MBTL1 L3MBTL2 L3MBTL3 L3MBTL4 LBR LIN9 MBD1 MBD2 MBD3 MBD3L1 MBD3L2 MBD4 MBD5 MBD6 MBTD1 MDC1 MECP2 MLH1 MLLT10 MLLT6 MORF4L1 MPHOSPH8 MRM3 MSH6 MSL3 MTA1 MTA2 MTA3 MTF2 NCOA1 NCOA3 NFX1 NPTXR NSD1 NSD2 NSD3 OGA OGT ORC1 PBRM1 PHF1 PHF10 PHF11 PHF12 PHF13 PHF14 PHF19 PHF2 PHF20 PHF21A PHF21B PHF23 PHF3 PHF6 PHF7 PHF8 PHIP PLA2G4B PRDM1 PRDM11 PRDM12 PRDM13 PRDM14 PRDM15 PRDM16 PRDM2 PRDM4 PRDM5 PRDM7 PRDM8 PRDM9 PRG4 PRMT1 PRMT2 PRMT3 PRMT5 PRMT6 PRMT7 PRMT8 PSIP1 PWWP2A PWWP2B PYGO1 PYGO2 RAD54B RAD54L RAI1 RARA RBBP4 RBBP7 RERE RIOX1 RIOX2 RNF17 RNMT RSF1 SCMH1 SCML2 SETD1A SETD2 SETD3 SETD4 SETD5 SETD6 SETD7 SETDB1 SETDB2 SETMAR SFMBT1 SFMBT2 SHMT2 SHPRH SIN3A SIRT1 SIRT2 SIRT3 SIRT4 SIRT5 SIRT6 SIRT7 SMARCA1 SMARCA2 SMARCA4 SMARCA5 SMARCAL1 SMARCC1 SMARCC2 SMNDC1 SMYD1 SMYD2 SMYD3 SMYD4 SMYD5 SND1 SP100 SP110 SP140 SPEN STK31 SUPT7L SUV39H1 SUV39H2 TAF1 TAF1L TAF3 TARBP1 TCF19 TCF20 TDRD1 TDRD10 TDRD12 TDRD3 TDRD5 TDRD6 TDRD7 TDRD9 TDRKH TERF2IP THUMPD2 TNRC18 TP53BP1 TRDMT1 TRIM24 TRIM28 TRIM33 TRIM66 TRMT11 TTF2 TYW5 UHRF1 UHRF2 UTY XRCC1 ZCWPW1 ZCWPW2 ZMYND11 ZMYND8

Column: NIHMS77178-supplement-Table_S3.xlsx-Genes_repressed_by_TRPS1-GeneSymbol
Caption: direct gene targets repressed by TRPS1 and 10 direct gene targets activated by TRPS1 (**Supplementary Table 3**)
Genes (210): ABHD3 ABTB1 ACP3 ADAMTS7 ADARB1 AFAP1L2 ALOX5 ANKRD1 APH1B ARAP3 ART4 ATP11A ATP7B B4GALNT3 BAMBI BHLHE41 BRWD3 BTG2 C1QTNF6 C2orf72 CALCR CASP10 CCN2 CDHR3 CEP85L COL23A1 COL2A1 CROT CTSE CTSH CXCR4 CXXC4 CYB5R2 CYTH4 DIO1 DLX4 DOCK8 ELAPOR2 EPB41L2 EPHA10 ERI1 ERP27 EXOC6B EYA2 FAM171B FBN1 FBN2 FGF18 FLVCR1 FMNL2 FOXC1 FRK GADD45G GALM GALNT5 GCNT1 GCNT4 GLCCI1 GLRX GPX2 GRB7 GYG2 HAS3 HCAR2 HERC4 HLA-DRB1 HPN HSD17B11 HTRA1 IFT25 IGDCC4 INTS6L IRF8 ITGA6 ITM2C JAG1 JAKMIP2 JCAD KCNK13 KCTD21 KIF1A KLF5 KLHL5 KRT85 LAMA3 LAMC1 LARP6 LIFR LIMCH1 LPGAT1 LRP4 LRRC4 LRRC75B LTBP3 MAGI1 MAN1A1 MAT1A MCIDAS MEGF9 MERTK MEX3B MGP MMP16 MSI2 MSMB MTCL1 MTUS1 MYPN NECAB1 NECTIN3 NKD2 NPAS2 NR6A1 NRG3 NTRK2 OBSCN OPN3 PBX4 PDIA5 PEX11A PIK3C2B PIK3R1 PLAC9 PLCB3 PLEK2 PLEKHM3 PLIN1 PLLP PLPP1 PLXNC1 PPARG PPP1R3B PRKCA PROS1 PRSS22 PTHLH PTPN21 PZP RAB3B RAB8B RAI14 RASL11B RCBTB1 REG4 RGL3 RGS16 RHOBTB3 RHOU RILP RNF128 RNF157 RP2 RUBCNL S100A1 SCARA3 SCARB1 SCARF1 SDK2 SELENOP SEMA5A SESN1 SGK1 SGK3 SHISA2 SHROOM1 SIRAL2 SLC17A5 SLC1A3 SLC22A15 SLC27A2 SLC2A8 SLC41A1 SLC4A3 SMOX SNX25 SNX31 SOCS3 SOX9 SPATA9 STC2 STRADB STS STX1A SUSD1 SYNGR1 SYNJ2 TAF1D TCF7L2 TCP11L2 TET2 TFF2 TMEM117 TMEM139 TMEM38A TMEM64 TMOD2 TNFAIP2 TOX3 TRAF1 TRIM36 TRIM71 TSPAN8 TTR UPK3A USP35 VGLL3 VLDLR VTN YPEL2 ZNF704

Column: NIHMS77178-supplement-Table_S3.xlsx-Genes_activated_by_TRPS1-GeneSymbol
Caption: direct gene targets repressed by TRPS1 and 10 direct gene targets activated by TRPS1 (**Supplementary Table 3**)
Genes (10): AHNAK GREB1 HCAR1 HSD3B1 IGF2 RUNX1 SLC2A1 SORL1 TNFRSF19 XYLT1
